Paper: PMC7381183
Gene lists read by software from the paper's tables and supplementary files (Rummagene). Names were converted to human gene symbols, whatever the organism studied; row order is not kept.

Column: fmicb-11-01453.nxml--Protein_spot_no
Caption: A total of 28 differential extracellular proteins were also successfully identified and listed in **Table 3**  Identification of the differential protein spots on the secretomic profiles of the 12 V. parahaemolyticus isolates by LC-MS/MS analysisS1S2S3S4S5S6S7S8S9S10S11S12S13S14S15S16S17S18S19S20S21S22S23S24S25S26S27S28
Genes (16): PSMD1 RPS13 RPS15 RPS16 RPS17 RPS18 RPS19 RPS20 RPS21 RPS23 RPS24 RPS25 RPS26 RPS27 RPS28 RPS5
